Source: Rummagene, which extracts columns of genes from supplementary tables. Genes are given as human symbols even where the study used another organism, and not in the table's order.

Genes (7): CD44 EGFR GAD2 PRKACA PTPRC SNCA TLR4
Column: fnagi-16-1411320.nxml-Table_2-Node

Paper: PMC11185263
